Paper: PMC10984533 (part 2 of 5)
Gene lists read by software from the paper's tables and supplementary files (Rummagene). Names were converted to human gene symbols, whatever the organism studied; row order is not kept.

Column: pone.0301447.s005.xlsx-All_DEGs_in_dnRXR-rafts-Supplemental_Table_2a
Genes (1717): AKR1B10, LRCH1, SLAMF7, SBF2, GBP2, NOX5, GAPDH, FBXO33, ORC5, NCF2, TMEM68, ATXN7, PGBD5, RNF146, MCC, NDUFV3, ETV3, TNNC1, NDUFB2, UQCRB, YTHDC2, LYPD6B, SDCBP2, VSNL1, BDH1, OSER1, SLC13A4, PTK6, EMP1, FAM32A, ARL4C, SPRR4, PDZK1IP1, PTGS1, SSR3, UFC1, DMAC2L, RIMS2, MACF1, PLEKHA1, PARM1, IFNGR1, SSNA1, RBBP7, TAF4B, RBX1, PLCE1, PGM2, HERC2, PRRX1, P2RY2, COL4A5, ACOT8, STK26, SPRR1B, RAB3B, PTHLH, CUX2, PSPH, TRIM6, MGLL, ATL3, SEMA5A, TUBD1, HP1BP3, PEPD, RUFY3, CHPT1, CAMK2N1, CRY2, BCHE, H2BC4, AADAC, ELK3, F3, REPS1, SHC1, HAX1, COL1A2, LMNB1, KLK11, NCK2, SMIM22, KRTAP5-2, SIKE1, SPTSSB, F8A1, IGFBP2, GCNT3, ARG2, COX17, PCK2, SLC25A27, CREG1, SEMA6D, CRLF3, IL18, COX5A, CCNA1, PDK4, TEX15, DPYSL3, TMED9, FAM13C, ATG13, C6orf141, SRPK1, CPA4, BCL2L11, ECM1, PHF8, ACSM3, SS18L1, LRRFIP1, BRK1, CASP9, DRG1, LACC1, MYADM, RAET1G, MME, PBX1, SPHK2, SH3BGRL3, UPK1A, IGFBP6, CRISP3, PYDC1, PADI1, FLG, ACSL3, ATP11A, DHRS3, ADRM1, CHIC2, EHD1, IER3, HEBP2, PLBD1, TRIP10, RBM47, SDHD, PLA2G4D, SMPD3, NXPH4, INPP4B, KRT1, UBE2H, GNG4, HMOX2, ZNF836, BTBD3, SUN2, PTPN21, PPDPF, TSPAN6, FOXRED2, SERPINB5, XG, MUC20, UBB, RTKN2, SPIN4, NR1H2, HLF, DEGS2, LGALS1, C5AR2, NETO2, ISL1, CAT, DNAJB1, CHMP2A, ALOX5AP, SLC1A6, ARHGEF7, CTSB, GPAM, NAA25, RHCG, SC5D, SMDT1, SRRM3, ATP5MC2, F11R, SHROOM3, ZMIZ1, SH2D3A, UQCC5, EPHB6, MCM2, SEM1, B3GNT2, TINCR, F2RL1, PHLDA2, HBEGF, CDR2L, SLC5A1, PET100, SCP2, SHKBP1, SLC25A43, ADSS1, RFFL, THSD4, NMNAT3, DHCR7, MPZL2, GPR108, STMN3, ABCE1, DTX4, CHCHD7, RNF152, MYCBP2, HMGN5, CLCA4, ARL5A, POLR2E, TMEM116, NAV2, MORN2, HS6ST1, ASF1B, KDM7A, ZFP36L2, LAPTM4A, KRT79, L2HGDH, ATP1A1, COXFA4L2, CAPNS1, CORO2A, COA3, LTA4H, VAT1, NCAM1, PRSS23, INTS13, TM7SF2, BTG2, MAPK10, RMI1, PSMB2, BMP4, CXCL10, BIRC5, ADGRG1, TRMT112, PLA2G2A, SLC19A3, ABCA4, PAWR, COX6C, PCMTD2, KYAT3, STC1, MEX3A, PLD3, ARHGAP18, PMEL, PFKFB3, CDC37, ACAT2, UPP1, NDUFS7, INSR, FLG2, CIB1, FAM180A, PMEPA1, SLC39A11, AK1, KCTD15, SUCO, DGKH, IL36B, COX14, SAA1, TUBA1B, CEMIP, TMEM170B, LYST, SNAPC3, IDH1, TMEM45A, FRMD8, TINAGL1, AKT2, ATP6V1F, JAM3, SP110, KIF1C, STK16, RHBG, SLC8A1, TPST1, KAZALD1, ALDH2, DCBLD1, YTHDF2, CRYAB, ADAM19, ENTR1, TGM5, HMGCS2, RC3H1, TTC39B, CCL5, PHC2, MAOA, CHRNA9, RSRP1, FBXO32, RFX5, SPG11, KRT14, TRIB1, STXBP5, CNNM4, CTSL, CHP2, CAPNS2, SELENBP1, ZSCAN30, WNT10A, SLC33A2, ANKRD22, ARCN1, CELSR2, LY6E, ZBED4, ARG1, PDLIM1, S100A14, NET1, PTGER3, POLR2B, ACAP1, ABHD6, ALDOC, CWF19L2, FAM114A1, CPNE2, KRT31, NAMPT, DPM3, ATP5MC3, NVL, TSTD1, RAB1A, ZNF26, RPTN, TRIM8, DHCR24, PID1, FBXO45, DUSP23, MID2, STAT3, ETS1, ADCY9, ARSJ, GLUL, KIF9, MUC22, NUDT16L1, ERP29, AMMECR1, SEC24C, ASF1A, WNT9A, SCNN1G, CDHR1, MAB21L4, EHD3, POLR2K, MARF1, CHAMP1, TSHZ2, SPRR2B, SERPINB13, ALOXE3, TIMP3, RALGAPA1, NEFL, SAA2, CYB561A3, TACSTD2, LRPPRC, PPP1R10, TP53I3, NSUN2, NIBAN1, KCNK10, HEXIM1, ITGA1, TRIM62, COBL, TCF4, TNFAIP2, NDUFB8, GLIS2, PGRMC2, OGA, PAN3, ARHGEF12, SRSF5, SLC25A25, ACAD8, PRKRA, NT5C2, STRAP, MAP2K3, PILRB, PLLP, ATP13A4, TSEN34, SERPINB11, RNF207, GPRC5A, S100A8, SLC4A11, AP1S1, PDE8B, CASZ1, ADGRF1, AHNAK2, ETHE1, PLEKHA6, SGMS1, UQCR10, INKA2, SHMT1, ACTG1, MAP3K9, B2M, ORMDL1, IGFBP5, SACK1D, BEX2, ZNF652, GPR15LG, ANXA11, NUDT9, B3GNT8, NOP56, LRRC4, FGGY, CREBZF, ZC3H6, DMAC1, DCN, ADGRL3, LTO1, CD46, LCN2, SMIM5, BCL3, BID, NKRF, HDAC7, ELOVL5, ARHGAP26, RDH12, SLC1A5, CLDN1, CSNK2A2, ARRB2, KLK12, PRSS27, AQP5, MTSS1, PDPK1, S100A7, PSMG2, NHERF1, AGR2, GXYLT2, CGNL1, ZBED11, SERPINE1, SRF, ZBTB16, RHOBTB3, PSMB1, RELL1, TET1, TASOR2, HEG1, SAMM50, TRIM2, DYNLT1, ANXA2, EPB41L4A, VIPR1, KRT78, KRT18, NLRP2, RRM2B, ATP5PO, RNF181, SLC7A4, COPS3, ROBO1, UBR4, PRR15L, CPNE3, SMPD1, SLC31A1, NUDT4, MUCL1, TMTC2, LIPH, PRDX5, ATP5IF1, WNT3, ID4, H2AJ, CTNNBIP1, LCP1, MTFR1, LDLRAP1, NR4A2, TENM2, HSDL2, CD36, CEACAM5, PLA2G7, RARRES1, CHMP5, SETD6, COA6, PURA, DBI, FLOT1, SMIM14, MIA2, CHAC1, CRAT, SLC66A2, MICAL2, MMP1, GNG5, SLC6A14, HINT1, EPPK1, DAPK2, EDEM3, CASP4, ZMAT2, RSKR, TZMP1, TMEM229B, ADGRV1, SCNN1B, SNAP29, FABP5, SPARC, SERPINA12, ZNF329, NANOS1, RNF39, STEAP4, COXFA4L3, PMFBP1, UQCR11, SLC35D1, ASAP2, LIPN, STN1, CAPN14, TBC1D8, ATP5F1E, ATP10B, RNF145, NIBAN2, EMC3, ZMYM6, THUMPD1, ACTR3B, FTH1, WFDC12, CCN2, STX3, INPP5A, HS3ST6, ATXN3, STARD5, NCCRP1, PCLAF, PIR, DGCR2, USP53, GATM, GCHFR, AKAP12, PPA1, ATP7A, MRC2, CYP2J2, GSTA1, FOSL1, NPM3, RAPGEF1, TOP2A, TMPRSS11D, GSN, FERMT1, PPIP5K2, LY6G6C, BIRC3, CTSH, TFPI2, SLC7A6, QTRT2, GCNT1, NDUFB1, DSG3, TPBG, RCC2, KRTCAP3, DSG1, ALDH3A2, KLK6, ANGPTL4, ROMO1, H1-2, SLC46A2, WNT4, UQCRC2, AMD1, B4GALT5, SLC38A1, KHDC4, C2CD2, ID1, ITGB8, KRT2, UBE2G1, IGFL3, RNF222, FAT1, IL36G, GGCT, CLDN8, MED11, MX2, PAG1, ELOVL7, TUBB6, PEX26, GJA1, LRAT, PDLIM4, KRT15, TMEM43, SUFU, CARD6, PIM1, MCRIP1, HSPB1, SOX10, ANKRD35, TOMM7, TMPRSS11B, COX5B, WNK1, PTPRS, TRAF4, DLX5, PTPN13, DNASE1L2, LAMA3, NR2F2, CRYBG2, DDIT4, MREG, PTS, ARPC5, SLC44A1, IFI27L1, IL6R, NDRG4, SMAGP, NOS1, HK2, PLPP1, NBDY, GRAMD4, XDH, RRAS, AHCY, VSIG8, VCL, LCE1E, SELENOI, S100A9, FIGN, HAS3, PRKG1, BIN2, ARRDC3, UBL5, AAMDC, NXN, COL1A1, VWF, MYEOV, SLC26A2, NUP153, EXPH5, BOC, TPD52L1, SIGLEC15, ARSF, DCBLD2, FAM89A, PTK7, ZFAND4, TP73, LORICRIN, PYGB, FAAH2, MFGE8, EMB, ASS1, SOWAHC, CEACAM1, ALDH3A1, LARP6, STK17A, CDKN3, EYA2, BKGD, TMEM91, SYTL1, KRT8, NSRP1, GOLGA8A, SLC60A2, ERO1A, ACSS1, SUPT20H, NFKBIZ, SLC9D1, CLU, SYNE1, H2AZ1, MAPK14, RLIG1, PUM1, CYFIP2, ADIRF, TCF7L2, KCNN4, CENPX, TCN1, SDHC, COX7B, SEPHS2, CNTN1, CSTA, SEC31B, RGMA, ZNRF2, ATP9A, IL22RA1, IVL, MECOM, FOXQ1, SPRR2G, JUNB, PCP4L1, TSEN2, BMP7, ATG2A, SERPINB3, TBC1D23, EFHC2, SULT1B1, SNCG, DUSP4, MT1E, APOBEC3C, ITGA4, ZNF552, NUP43, SLC35F5, CDK6, RGS3, MYL6, SHB, DHRS9, MAFF, LRRN4CL, MDM4, C3orf52, RAET1E, RIPK1, TPM1, NDUFS4, GABBR1, WASHC4, CYSRT1, KLHDC8B, PHLDA1, PLIN5, DIO2, BSDC1, EPHX3, RASSF10, CRACDL, ATP6V0D1, MINDY1, SH2D1B, SPAG1, DUSP2, MSRB2, KRT10, TEX264, PCGF5, ST3GAL6, DYNLT2B, LDLR, TGFBR3, SYVN1, MAP2, ZCCHC8, SNX3, MAGED2, ACAD9, PARP9, AKR7A2, NT5DC1, FBN2, GLRX, VAMP8, TNFSF9, AOX1, GPM6B, GADD45A, ZNF662, ARL6IP6, CSF2RB, CRNN, ADAMTS15, SLC16A10, FOXE1, MAPK3, LCE3C, AKAP8L, MCUR1, DEGS1, PHGDH, ARL2BP, KRT6B, HSPB8, FIBIN, FOXN1, MANSC1, MYO9B, ZNHIT3, MTX3, POF1B, FAM8A1, C1R, CFL1, PPP2R3A, SPTLC3, TMSB4X, CCL26, KLF7, SSBP1, VDAC1, AADACL2, PSD3, PLXDC2, ACP7, DNER, ABCA13, ATOX1, TMED3, EPB41L1, SH3TC2, SLC23A1, NFE2L3, ZFHX4, PEX3, MT2A, CST6, GNAI1, DDAH1, TMEM181, MUC21, ZSWIM3, USP10, APOB, DSC1, WIPI1, ABLIM3, MISFA, INPPL1, TMPRSS11A, NSF, POLR2J, UBIAD1, BICD1, MBNL1, SCD, SNRPD3, DENND11, HRNR, ANOS1, CDKN2D, FGF1, HARS1, PRDM4, HSD17B2, OCRL, NFU1, ATP5ME, TXNDC17, EPHA1, AVPI1, BGN, A4GALT, TUT4, STK17B, FAM171B, ELF3, FILIP1L, FAM53B, WFDC5, BHLHE40, UBR2, PFKP, C5orf46, SEPTIN6, NDUFA6, AZGP1, MAX, FYB1, SLC35B3, ETFB, SCARA3, PABPN1, H6PD, DAPL1, MED13, STOM, LCE2B, HSD11B2, SLIRP, BCAT1, PPP4R1, GPANK1, GPRIN2, MINPP1, XPOT, THEM5, INTS11, PLIN2, PSAT1, SLC16A7, CHP1, IL1R1, BBC3, SCPEP1, ITGB6, RASSF7, HECW2, HSD17B12, SEC14L2, RPRML, GPATCH2L, APOBEC3A, COX6A1, GPD1L, GALNT5, SCNN1A, CD44, CLDND1, VDAC2, BCAS1, POMP, UNC50, ETV7, GABARAPL1, BTBD9, GLCCI1, C1orf74, UBLCP1, RAB11A, FAM162A, EBPL, BMP2K, EFHD2, PDZRN4, CCDC69, CX3CL1, PSAP, DLG2, KRT5, N4BP2L2, EFNA5, TTC5, ASXL2, BTG3, STX8, RAB13, C15orf62, ADPRS, ANO9, SACK1A, CREG2, TOM1, NTN4, TRPM1, ABRACL, ERMP1, APLP2, COL16A1, ACOT11, MPHOSPH6, NRIP3, EEF1A2, CEACAM6, PNPLA1, RPP38, MEGF9, YWHAQ, CD24, NDUFS6, KRT24, MUC1, ATP5MC1, DHDDS, FZD10, NDUFS2, CLTB, PI3, SLC25A36, TPM2, SLC39A2, SPON2, IKZF2, ALDH7A1, GPX2, ACACA, ZNF91, LCE1D, RNF14, IER2, ANKLE2, MSMB, CES4A, ECI1, SKA2, FANCE, RAB11B, THAP11, PHACTR3, HS3ST1, SKIL, ELOVL3, B3GNT5, PTPN23, CTSK, DSC3, CAVIN2, DSC2, GSTZ1, UBC, APCDD1, TMPRSS11E, SMAD3, PITX1, ZNF503, DTWD1, MYCL, DIO1, FAM241A, VCP, HERC6, RBM7, HSPE1, PLAGL1, SLPI, ANTXR2, SLC30A7, TIMM10, REL, COPS9, RAC2, PIGS, CYP4F3, FBLN1, MLF2, COX8A, MYLK, PIGG, VANGL2, IRAG2, FBXL6, TREX2, SLC31A2, CRIM1, NLRP10, IFI27L2, CASTOR2, KRT19, CA6, MOB1A, DEFB1, ARHGEF19, SLC39A6, PGD, RRP1B, GDNF, POLR2I, CPEB1, MOCOS, LPIN1, NAA38, SERPINB4, ANAPC11, SPRR2E, MYL6B, ARLN, ACTA2, BORCS6, MALT1, BANF1, LNX2, ACOT13, IL1B, ANKRD9, LCE2C, RBP1, NOLC1, ATP12A, MAPK7, KLHL24, CD55, SYTL5, MINDY3, AFG2A, SRGAP1, GK5, KLK1, TPCN1, IRX2, LATS1, BCL11B, EDN1, OGT, FCGR3B, ASCL2, KBTBD11, SPRR3, KREMEN2, ARL5B, UACA, RUNX1, COX7A1, ZFHX3, DDA1, S100A12, SORT1, C14orf132, ARHGAP10, CSGALNACT1, KRT13, EBLN2, TMEM141, SEPTIN11, LHFPL2, RASAL1, FETUB, POU2F3, ATP11B, PLXNA2, ARFGEF3, SPINT1, AIF1L, FAM222A, TNS4, KLK10, NDUFA1, PGLYRP4, AGPAT4, CNTNAP3, ERC2, CACHD1, PRICKLE1, TMPRSS4, DUSP10, SAMD9, RBP7, EDNRB, ALOX12, FCRLB, LASP1, HIPK1, DRD5, CUX1, SIPA1L2, IGF2R, SPPL3, CMYA5, CDK2AP2, TMEM230, TM4SF1, VILL, CYP4X1, ASCC1, GPNMB, RIT1, VEGFC, ACP3, IL4R, ST3GAL1, TST, CSRNP1, BCL11A, PLIN4, TMPRSS13, PSMB6, PMVK, TYR, MSRB1, TGM3, GJB6, TMEM123, SLURP1, GJB2, IRF2BPL, TFCP2L1, SWI5, SNRPN, MXD3, GATA3, PAPPA, ABTB3, ANKH, MAL, TTC9, DMKN, COMP, TCEA3, NPFFR1, PSCA, RAB31, MMP28, IRS1, FAM43A, HGSNAT, BCAN, DDX42, NDRG2, PLAT, TMEM86A, GDPD3, MVK, PRKAB2, CPE, FRYL, IPMK, TP53INP2, FBXO30, ACER1, ATP5MK, COPS6, TPRG1, SHF, SPRR1A, NCKAP1, CAPN2, RNASE7, CPM, ACSBG1, PUS7L, MTCH1, KCTD20, COG5, SPNS2, COX6B1, SKP2, CPVL, CCL24, RNASEH2C, NIPAL4, KLK5, IMMP1L, UQCRH, CDA, TMT1A, GSE1, SGK1, BORCS5, MLANA, PI4KA, TRMT10C, ATP6V1E1, GFRA1, ZNF185, CKB, FOXC2, RBM4, FRK, UQCC2, OPN3, TACC1, STRA6, SOX21, NDUFA3, PLK2, PLAG1, CTNNA1, PPIF, TRIM16, TNIK, PLCD1, PPP1R15B, TMEM51, LCE5A, NES, GPAT3, EEF2K, GPAA1, NIPAL1, QPCT, FAM219A, BHLHE41, SH3BGRL2, FUT3, CLDN17, KLF8, RAPGEF5, ST6GALNAC1, CCDC80, SPAG17, AWAT1, CRABP2, COX20, COX7C, MFAP5, SERPINB12, GSAP, EML1, KRTDAP, JDP2, CITED2, PLAGL2, CARD18, PER2, ADGRE5, ZNF558, MAFB, KANSL2, GABRP, TUBGCP4, FYN, IL34, LAMTOR1, TMX3, TMEM54, CEACAM7, SUSD4, UTP4, MTRR, NFIL3, IMPA2, PTAFR, DLX3, EDN2, PNLIPRP3, VAMP5, TMCO4, PSAPL1, SCUBE2, ARL4D, ACADM, LIMK2, GPX3, COL18A1, WWC2, WBP1L, KRABD1, DUSP16, CCDC12, FAR1, RND2, MYO1B, CERCAM, CAMK4, LTBP2, KRT77, CENPT, NEO1, TRAPPC6B, ANXA9, GRN, NAB2, SOX9, NDFIP1, ARL11, MLLT11, TPRN, ARHGEF26, CRCT1, CHD4, SLC37A2, RMC1, UQCRQ, HTATIP2, FBXO28, CFTR, PRPF18, KRT80, SPTSSA, TMBIM1, VASN, HYAL4, LYPD5, AQP9, CACNB4, NUDCD1, TBC1D12, NDUFAF4, SAT1, LRP10, GADD45B, MAP3K4, POLR3G, ABCD1, SRPX2, ITPKB, CBR3, UQCRFS1, SPHK1, AKAP11, NUAK1, LOXL2, TALDO1, MED18, HMBOX1, SRI, RALBP1, SOX12, UCHL3, EGLN3, HSPA5, EIF2S1, AKR1C2, PRPS2, CELF1, NDUFS5, FNIP2, HOPX, SDC4, BICDL1, CD52, NMU, TSC22D1, CDCA7L, SLC8B1, BABAM1, ABCC1, GSR, RNF130, CSNK2B, APOL3, EIF1AX, DLK2, SLK, TBL1X, LYPD3, SLC16A6, EIF4A2, AREG, ATP5MG, STRA8, DNPH1, ELK4, RAP2B, TPT1, SPINK7, P3H4, RETREG3, UPK1B, CALML3, TLNRD1, AZIN1, PAK6, IFITM3, CDC34, CLEC2A, SPATS2L, ABAT, NDUFA11, SPINK5, EXD2, MAML2, CEP70, MGAT3, KLF4, CENATAC, AKR1C3, IARS1, TYRP1, ZNF107, ARHGEF10L, CASP14, C21orf91, NEDD9, CTSD, KRT4, C6orf62, BNIP3, CXCL14, MELTF, BNIPL, SERINC2, PTPN14, MXD1, TRIOBP, MTHFR, FAXDC2, ALOX12B, RGS2, HPSE, TP53AIP1, WLS, MEA1, CLDN7, SYTL2, POU3F1, ADAP2, FAM120A, ZNF672, SYT8, GGH, EPHB2, CYP4B1, SLC39A8, CIDEA, TNFRSF11A, EPN3, ELOVL4, ORMDL2, LY6D, PDZD8, SERPINB1, SLC7A11, ATP5MJ, SLC15A1, ATP1B3, SH3GL1, SNX21, EIF4G3, SCD5, MAF, GBP6, BLMH, STEAP1B, PCTP, ZC3HAV1, COL3A1, SLC35E3, RNF4, TAF1D, DUOX2, IL1RN, TMCC3, NEB, SLC45A2, JRK, KRT6C, ERLIN1, LIN7C, HMGA1, CEBPB, DYM, AGO2, KLK13, PPP1R15A, CMTM3, INO80D, NACA, CYB5A, ARHGDIB, NCKIPSD, ACAA1, GAN, C22orf39, ABCA12, RABGGTB, WWP2, VTI1B, ABTB2, FOXC1, PCDH1, FOSB, IMPDH2, NCOA4, CNTNAP2, FAM114A2, NDUFAB1, ARL8A, TIMM8B, IL33, CACFD1, GSTA4, IL36RN, DDHD1, RMND5B, ARSI, HES2, TDP2, TOB2, MRS2, VWA3A, UBE2W, FMO5, BTC, TMEM258, EPHB3, SLC43A2, RUNDC3A, DCAF11, GPR155, TUBB2A, MXRA5, OXSM, PCSK5, CCDC85C, TCHH, SH2D4A, TMEM164, VWA2, RREB1, SOS2, RBL2, GPCPD1, PGK1, HAL, CLEC7A, FSCN1, TSC22D3, PTTG1, EEF1A1, WRNIP1, GMPR, FZD6, EGR2, CALML5, RIPK4, NRIP1, ARF3, ORAI3, RBPMS, TMEM267, NLRP1, IGF2BP2, ALDH1A3, CDK5R1, TJP3, CNFN, UNC5B, SMG1, EIF1, CARD16, GALNT12, PGLYRP3, NCOR2, PPM1H, TSPAN5, FAM3D, PIN4, OCA2, PGCKA1, CCSAP, CDC42EP4, ATR, TMEM132A, DYRK2, RBMS3, RND3, IQANK1, ZBTB11, S100P, PRDX2, PORCN, CD2BP2, SLC35C1, PRCP, HILPDA, C2CD4B, SNTB1, LSP1, ANXA1, SOX6, TGDS, RNF103, SESN1, RORA, PLEKHA4, SLBP, BEX3, KRT16, PALM, LRATD2, PTGR1, CALB2

Column: pone.0301447.s005.xlsx-UAB30-specific-Supplemental_Table_2b
Genes (759): MSRB1, ARRB2, RNF130, THUMPD1, AGO2, RRP1B, RREB1, RETREG3, PABPN1, NCKAP1, ANKRD22, CYP4B1, RNF14, COPS9, UFC1, COPS6, SEMA6D, MINDY1, MT1E, STXBP5, DLK2, CRYAB, FSCN1, VCP, SPPL3, SACK1D, KRTAP5-2, RAB11A, YTHDC2, ZBTB11, MAPK3, CDK6, KYAT3, DUSP23, PIGG, STK26, TRAPPC6B, BABAM1, TMPRSS13, RMND5B, DSG3, ZFHX4, EIF4A2, NFIL3, STRAP, UQCRH, STEAP1B, LCE5A, SLURP1, CENPX, NACA, BEX2, INSR, PGM2, TRMT10C, RAB3B, HLF, COL1A2, CYFIP2, TET1, MBNL1, TMED9, JUNB, CIDEA, PRRX1, DYM, SLAMF7, IFNGR1, FCGR3B, AKR1B10, COX6B1, HSPE1, LCE1E, MTX3, PGK1, RBM7, DEGS2, LCE2B, CHAC1, PSPH, CFTR, GNG5, TSEN34, HK2, ERMP1, SSNA1, AVPI1, PRPF18, DMAC1, MTSS1, TMEM258, TCF4, TIMM8B, PCP4L1, ORC5, HAX1, TPM1, CPNE2, SLC38A1, CX3CL1, RNASE7, SEM1, IMMP1L, FBLN1, COX6A1, RPP38, UTP4, UCHL3, AOX1, TOMM7, COX7C, CD36, TPRN, INTS11, RMC1, UQCR11, ACTR3B, NAA38, DIO2, GLIS2, JDP2, PIN4, EIF4G3, GPANK1, EFHC2, SYT8, SSR3, MINPP1, CCL24, BCHE, HRNR, SEC24C, IGF2BP2, PLXNA2, RAB11B, SMDT1, ABCE1, PLEKHA1, TMEM43, QTRT2, UQCRQ, PEX26, ANKLE2, VIPR1, XG, FIBIN, RABGGTB, CDK2AP2, ZNRF2, TOP2A, ASF1B, SNX3, ATP13A4, SLIRP, C15orf62, TPM2, HMGA1, ARCN1, SDHC, TMEM86A, SERPINE1, CPA4, ATP11B, VSIG8, CASTOR2, CHMP2A, EDEM3, TUBD1, CYSRT1, MED18, STARD5, SLC23A1, PGD, HSPA5, DMKN, NAA25, SNAP29, UQCR10, CTSH, AZIN1, SAMM50, MCUR1, SNTB1, BIRC5, MEA1, UQCC2, GOLGA8A, RGMA, LORICRIN, IRF2BPL, EIF2S1, NIPAL1, LMNB1, KIF1C, TST, PGLYRP3, PET100, DBI, PRDM4, TPRG1, TGDS, GSTA1, WBP1L, CPE, PLEKHA4, ERP29, ACTA2, CITED2, NCAM1, KLF8, NSUN2, FAM114A2, PGBD5, TNNC1, ANXA9, IFITM3, PMVK, PLCD1, UQCRC2, KLK11, NFU1, SMPD1, MACF1, EXD2, SPAG1, TMX3, TMED3, ZNF672, SELENBP1, KANSL2, RBM4, MAP2K3, VASN, VAT1, NCKIPSD, MTCH1, DUSP10, RSRP1, SPHK1, KRT79, PLIN2, SNRPD3, ETS1, SCNN1A, PLAGL2, SLC9D1, GABBR1, KLHL24, ZNHIT3, SUPT20H, FETUB, PDZK1IP1, ATP5PO, CASP4, GRN, PHF8, VEGFC, LAMA3, SEC31B, CD2BP2, UNC50, ACAT2, CLTB, RUNDC3A, TZMP1, RARRES1, EMB, TAF1D, H1-2, HINT1, INO80D, KDM7A, MAP3K9, COX6C, TIMM10, RASSF7, EMC3, AKT2, RAPGEF1, DRG1, RAB13, PAN3, ATP5MK, IFI27L2, CREBZF, POMP, EEF1A1, MDM4, NDRG2, NXPH4, IGFL3, CLEC7A, COX5B, TMEM54, ZFHX3, TMEM230, KLK5, TAF4B, FAAH2, OGA, FBXL6, DRD5, ZNF185, NUP153, HPSE, HIPK1, IFI27L1, PARP9, LRPPRC, RNF181, RBX1, FOXC1, MCM2, PHGDH, EEF1A2, PSAPL1, TM7SF2, NDUFS7, SBF2, PCK2, LCE1D, GPD1L, CASP14, NLRP2, ATG13, SS18L1, ARF3, TMBIM1, BANF1, WNT10A, NDUFA3, ARHGEF7, AIF1L, ARSF, F2RL1, ENTR1, PLA2G4D, GGCT, KRTCAP3, ALDOC, NDUFS4, ZNF91, LCE2C, FAM219A, KRT14, PRCP, MISFA, PTTG1, NDUFB1, ATOX1, NDUFS6, STMN3, TASOR2, ASXL2, CACFD1, SLC25A27, EPN3, UQCC5, ZNF26, CDA, JRK, SH3GL1, TINCR, SYTL1, MCRIP1, ELK4, DHCR7, DCAF11, SYVN1, LCE3C, CHMP5, NDUFAB1, N4BP2L2, NR2F2, AADACL2, MED13, SCARA3, CENATAC, CDC42EP4, IQANK1, DGCR2, CRCT1, TREX2, PHACTR3, ACOT8, UBB, TRMT112, CELF1, NFKBIZ, EPHB2, SLC37A2, STAT3, NOS1, TMEM267, FRYL, H2AZ1, MAB21L4, ADPRS, HILPDA, DNPH1, ATP6V1F, NCCRP1, POLR2I, ARL4C, FGGY, COL18A1, ABTB2, DYNLT2B, COX8A, NDUFA11, APOBEC3C, WWP2, NPFFR1, LY6G6C, C22orf39, ARLN, EPHB3, SDHD, RASAL1, SKA2, NDUFA6, FCRLB, EIF1AX, COXFA4L2, SPARC, STK16, SH3BGRL3, PCDH1, NANOS1, DHCR24, CST6, TRIM62, RALGAPA1, PARM1, GABARAPL1, DDA1, COL4A5, IGF2R, PPIF, TSEN2, DPYSL3, ZCCHC8, TSTD1, GDPD3, ARL2BP, XPOT, AWAT1, BMP7, ATP5MC1, ERLIN1, KIF9, SP110, LY6E, YTHDF2, NDUFV3, DHDDS, POLR2K, FAR1, P3H4, BEX3, ATP12A, LATS1, NDRG4, ZBED11, VCL, LAMTOR1, GPAA1, OXSM, KRTDAP, ACAA1, CALML5, UBR4, AFG2A, AK1, ERC2, LYPD5, CDKN3, SLC30A7, DMAC2L, SERPINB12, TCHH, NUDT16L1, TP73, SMG1, NT5DC1, CUX1, CSNK2B, NDUFB2, SHKBP1, MTFR1, CLU, LIN7C, NCOA4, TTC5, MAGED2, HTATIP2, TUT4, NOP56, WFDC12, NKRF, BSDC1, IGFBP5, HMGN5, PUS7L, ACP3, OGT, ABCA12, SIKE1, C1R, CARD16, ARL6IP6, SERPINB3, NDUFAF4, SLC25A36, NBDY, FAM32A, SLC33A2, EHD1, ARHGEF12, ROMO1, AGR2, PTPN23, ATP5IF1, THAP11, C6orf141, DAPL1, PSMG2, HP1BP3, SPRR4, MOB1A, ORMDL2, ASS1, ADCY9, SCP2, WRNIP1, LSP1, HMGCS2, RNF39, ZMYM6, IL34, PHLDA2, RRM2B, ANTXR2, RIPK1, MARF1, DNASE1L2, PYDC1, AKAP11, PRKRA, NIBAN2, RPTN, FBXO33, GPR108, HMBOX1, ATP5MC2, ATP5MG, NSRP1, LY6D, PTPN13, ZSCAN30, ZNF558, STOM, SLC35D1, ELOVL5, CTSL, CHIC2, PEPD, UBL5, ANKRD9, OSER1, SLC25A43, SSBP1, FOXQ1, GAPDH, TMEM45A, RBL2, ADGRL3, SPG11, VDAC1, PNPLA1, TOM1, COL1A1, CDC34, SLC39A2, RAB1A, IARS1, COX14, CNFN, TRIM16, CHAMP1, ATR, ATP5MJ, SMPD3, IL36B, MVK, NPM3, AZGP1, POLR2J, KHDC4, MXD3, POLR2B, PCLAF, COX20, MED11, COA3, RC3H1, BICDL1, CCDC85C, RDH12, SORT1, RNF4, MLF2, PLD3, FAM120A, PI4KA, CCL26, ACOT13, CARD18, BCL11B, SOX6, CRY2, PDPK1, ZMAT2, SNAPC3, WASHC4, IMPA2, KRT80, ATP5F1E, CRIM1, ATL3, EIF1, MEX3A, CSF2RB, ATG2A, NDUFB8, TP53AIP1, WWC2, SLC31A1, COX17, UPK1A, ATP6V1E1, COL3A1, NUDT4, CD55, AP1S1, COG5, ATP11A, ELOVL3, UBR2, ZNF652, CDCA7L, BRK1, IMPDH2, NOLC1, ALDH3A1, UBE2W, SOX12, UQCRB, SEPHS2, TMEM181, ATXN7, LRP10, RNF222, SKIL, GSTZ1, ABCA4, KCNK10, TUBB2A, BORCS6, ZBTB16, SLBP, HERC2, CDC37, SLC16A6, NSF, C2CD4B, ZC3HAV1, SMIM5, C5orf46, ZBED4, ZNF836, AQP9, SLC26A2, CYB561A3, H2AJ, LAPTM4A, NR1H2, PRDX2, ANAPC11, EPHX3, SPNS2, WFDC5, MUCL1, DDX42, CHD4, ABCD1, SH3BGRL2, STRA8, NRIP3, ADRM1, NOX5, ZFAND4, CAPNS2, MXD1, FERMT1, PUM1, PSMB6, TEX264, RHBG, RNASEH2C, EFNA5, PLBD1, PRPS2, ACP7, ZC3H6, TMEM141, CHP1, C6orf62, PTK7, TUBA1B, POLR2E, C2CD2, KRABD1, CFL1, NLRP1, GPATCH2L, HS3ST6, FAT1, AKAP8L, SOS2, BTBD9, AKR7A2, MAX, USP10, DPM3, SERPINB4, GLRX, INTS13, TGM5, GBP2, SLC35B3, CWF19L2, KCTD20, DSC3, RUFY3, FRMD8, COX7B, NDUFS2, PIGS, MYL6B, OCRL, ACAD8, PSMB2, ABCA13, SHB, COA6, TALDO1, NUP43, SLC66A2

Column: pone.0301447.s005.xlsx-UAB110-specific-Supplemental_Table_2c
Genes (709): CMYA5, MRC2, BCL2L11, TSHZ2, SLC1A5, ACSL3, REL, MSRB2, ACADM, SH2D3A, GSR, ITGB6, ARL5B, LARP6, TBL1X, PTK6, EBLN2, ITGA1, RNF152, FAM53B, ITPKB, FABP5, RBM47, LOXL2, CAPN2, TRIM6, KCTD15, ARHGDIB, NDFIP1, TLNRD1, TUBGCP4, MTRR, PSCA, CCDC80, ZNF552, KRT10, SERPINB1, NCOR2, LASP1, ZNF107, GABRP, SERPINA12, EXPH5, TCEA3, SMIM14, CTNNA1, CYP4X1, CALB2, CERCAM, EFHD2, MYADM, BOC, TPST1, EDN2, VWA2, TMT1A, SLC16A10, RAB31, PPP1R10, ATP6V0D1, TMTC2, IRAG2, SLC5A1, PLAT, C1orf74, AHCY, AQP5, SYTL2, KRT8, IL1RN, ANO9, APOL3, HSPB8, TNS4, F8A1, DEGS1, CAPNS1, FOXC2, UPK1B, SPIN4, EPB41L1, TRIB1, NVL, PTS, TENM2, STK17A, B4GALT5, CYB5A, RIMS2, INPP5A, SPON2, PLCE1, PALM, HARS1, ANXA11, PTPN14, RBP7, HOPX, TMCC3, ATP9A, BLMH, IL33, VDAC2, PDK4, POU3F1, ARHGAP18, SLC7A11, ALOX12, TMEM132A, NCK2, EML1, ARL11, ANXA1, LRRN4CL, GJB2, REPS1, CLDN7, ORMDL1, STRA6, BGN, ADAP2, TBC1D23, SLC7A6, GNAI1, GGH, C5AR2, HSD17B2, ABTB3, IL22RA1, ADGRE5, BTG3, SMAD3, SUFU, ANOS1, TBC1D8, DLG2, IL18, ABCC1, FZD6, EDN1, TYR, FGF1, SLC4A11, NMU, OCA2, ACER1, RGS3, FOSL1, SOX9, RIT1, GALNT12, CCN2, GPRIN2, CKB, MPHOSPH6, ABAT, EYA2, ELOVL4, CAMK2N1, MUC1, CEMIP, H6PD, FAXDC2, GPAT3, PSD3, UBIAD1, SYTL5, ID4, PTPRS, ELF3, BMP2K, APCDD1, MYLK, PBX1, APOB, ASAP2, ATP1A1, KRT77, KRT16, NETO2, PCSK5, CASZ1, MECOM, ERO1A, SPINT1, KRT6C, ELK3, WNT3, GPR15LG, CXCL10, CPM, BTG2, ARHGEF26, NEO1, MPZL2, WIPI1, ABLIM3, PHLDA1, TMEM68, FBXO28, ADGRG1, LTO1, CTNNBIP1, DCBLD2, TTC9, FBXO30, UBE2G1, DDAH1, CMTM3, IDH1, SOX21, VILL, SUCO, SLC31A2, CENPT, NFE2L3, SPTSSA, HYAL4, SLC43A2, LCN2, RTKN2, ADIRF, VWA3A, CACHD1, SAA2, MAP2, A4GALT, MEGF9, NIBAN1, CD46, FLG2, FIGN, PDE8B, RALBP1, ELOVL7, ZNF329, LDLRAP1, KCNN4, TDP2, ARHGAP26, LACC1, SRPK1, NXN, CAT, PTPN21, BID, KRT6B, DNER, ANGPTL4, CRYBG2, ALOX5AP, ECI1, GCNT1, NET1, CCL5, MAPK10, ALDH7A1, TGM3, MINDY3, ADSS1, SNX21, DLX5, PMEL, FOXE1, ATXN3, PCTP, FRK, AMMECR1, CARD6, ACSBG1, LRRFIP1, COL16A1, ALDH2, KBTBD11, GPCPD1, ZMIZ1, ACAP1, MUC22, SLC45A2, SC5D, GSN, ARFGEF3, ACACA, MMP28, TYRP1, ASCL2, STEAP4, CSRNP1, SHROOM3, GALNT5, SH2D1B, KLF7, PEX3, TP53INP2, SPTLC3, LHFPL2, HEBP2, BCAN, CNTN1, STX3, AREG, GNG4, SAA1, EDNRB, TMEM51, GADD45B, ITGB8, DENND11, SLC1A6, MELTF, FZD10, ACSM3, CES4A, SHF, SEPTIN11, LDLR, ST3GAL6, MAP3K4, FANCE, NAV2, LRCH1, ASCC1, MYCL, BTC, RNF207, KLF4, ACTG1, DUSP2, CAPN14, DLX3, TMPRSS11E, CPVL, F11R, TFPI2, GATM, POU2F3, BMP4, ALOX12B, PRR15L, SLK, BHLHE41, MICAL2, CRACDL, HS3ST1, SLC19A3, SDC4, B3GNT2, SHC1, NEDD9, WNT9A, FLOT1, B2M, FOSB, DCN, MYL6, CD52, GPRC5A, ETV3, MYO9B, PLIN4, PAWR, PLAG1, ARL8A, RAP2B, ST3GAL1, EPHA1, HEXIM1, TACSTD2, CASP9, IL36RN, TPBG, FAM114A1, MMP1, TBC1D12, SPRR2E, KRT78, ADGRF1, KRT5, TRIM8, GJA1, MAPK14, SH3TC2, TRIOBP, MYO1B, IKZF2, GK5, DIO1, CREG2, AHNAK2, CAVIN2, ORAI3, HAS3, LIPN, STN1, CEACAM7, EPB41L4A, ECM1, DUOX2, CNTNAP3, PLEKHA6, PTHLH, THSD4, MUC20, RBMS3, FAM8A1, GCHFR, PNLIPRP3, SPHK2, DUSP4, NES, SPRR2G, UBLCP1, PDLIM4, ARSI, SRI, DSC2, IL4R, NAB2, C21orf91, ARHGEF10L, RBPMS, ARSJ, BNIP3, TRIP10, CLEC2A, GPR155, SELENOI, CD24, UACA, TMEM123, TNFSF9, NMNAT3, B3GNT5, ABRACL, CACNB4, MALT1, HES2, RBBP7, BDH1, LNX2, P2RY2, TIMP3, UNC5B, GPM6B, DCBLD1, GXYLT2, PLA2G2A, SCD, BCL3, RAC2, HERC6, HGSNAT, SLC46A2, PLA2G7, BBC3, POLR3G, ARPC5, CYP2J2, ZSWIM3, IL36G, HAL, KRT18, CEBPB, ARL4D, FAM89A, FAM13C, IPMK, CEP70, SAT1, TPCN1, CTSB, TMPRSS4, TOB2, UBE2H, KLHDC8B, SPRR2B, EEF2K, SIPA1L2, COX7A1, KRT1, ARG1, SRSF5, PPP4R1, TNFAIP2, SKP2, JAM3, TCF7L2, BNIPL, GDNF, PPIP5K2, RORA, PURA, MREG, ATP10B, PYGB, FYN, L2HGDH, TEX15, INPP4B, VAMP5, LPIN1, NRIP1, SLC7A4, PLIN5, PID1, FOXN1, CREG1, GLCCI1, CLDN8, AAMDC, RND2, NIPAL4, AADAC, HSDL2, PSAT1, FMO5, RNF146, NT5C2, TMEM170B, UPP1, INKA2, MFAP5, SPTSSB, MT2A, C3orf52, SAMD9, ALOXE3, FAM171B, SULT1B1, TMEM116, CD44, ATP1B3, MGLL, CYP4F3, CLDND1, ACSS1, LTA4H, SHMT1, THEM5, SLC16A7, ADAM19, DDHD1, ZNF662, MLANA, RUNX1, CHPT1, TMEM91, PRKG1, DNAJB1, FAM241A, CCDC12, FOXRED2, DTWD1, BICD1, ACAD9, IL6R, MTHFR, LRATD2, UQCRFS1, ACOT11, RIPK4, GLUL, BTBD3, PMFBP1, NCF2, TMEM229B, PER2, PILRB, ETHE1, CHP2, SRGAP1, BKGD, DYNLT1, KRT19, BORCS5, PDZD8, PLPP1, PGRMC2, PLK2, ABHD6, CAMK4, LTBP2, VWF, SLC39A8, ITGA4, TMCO4, NTN4, MAPK7, HECW2, TSPAN5, TSC22D1, CCNA1, SCPEP1, MRS2, ANXA2, NAMPT, XDH, SRF, CSNK2A2, DHRS9, KLK10, EPHB6, TP53I3, COPS3, RHOBTB3, NEFL, MX2, CRLF3, PRKAB2, IL1R1, IL1B, PFKP, TNFRSF11A, STX8, ANKRD35, EHD3, RNF145, RND3, SGK1, CRAT, MCC, ALDH1A3, APLP2, GAN, APOBEC3A, DHRS3, ARHGEF19, TRAF4, TACC1, RNF103, LRAT, TSC22D3, MIA2, PDZRN4, IRS1, ISL1, FBXO45, TNIK, ZFP36L2, TTC39B, STK17B, RFFL, RRAS, PLXDC2, MYEOV, PMEPA1, DSC1, CIB1, TJP3, PPA1, MAOA, KREMEN2, SLC35E3, MGAT3, B3GNT8, C14orf132, GPAM, DGKH, TRPM1, SEPTIN6, WLS, CPEB1, MFGE8, GPNMB, MAF, HS6ST1, CELSR2, RCC2, CDHR1, TUBB6, CCSAP, FTH1, POF1B, RMI1, BHLHE40, AMD1, BCAS1, SOX10, FILIP1L, ATP7A, NLRP10, SEC14L2, ANKH, COMP, CSGALNACT1, ADAMTS15, DYRK2, EBPL, MID2, FAM180A, AKAP12, CDR2L, RAPGEF5, CNTNAP2, PHC2, CEACAM1, SLC35F5, HEG1, AGPAT4, GMPR, CPNE3, MAML2, RLIG1, SLC8B1, GSAP, SCNN1B, ALDH3A2, SLC60A2, GSTA4

Column: pone.0301447.s005.xlsx-UAb30_UAB110_DEG_overlap-Supplemental_Table_2d
Genes (249): SERINC2, MORN2, PRSS27, RHCG, SLC39A11, KLK1, SPRR1B, S100A8, MUC21, GPX2, TMEM164, IGFBP6, PSAP, SACK1A, PTGS1, SCUBE2, PDLIM1, SPINK5, MME, NUDT9, ID1, CCDC69, FBN2, LRRC4, TPD52L1, CEACAM6, ARG2, BIN2, SPINK7, IVL, HSPB1, MLLT11, STC1, USP53, QPCT, VAMP8, CHRNA9, MAFF, HBEGF, IER3, SPRR3, VANGL2, TPT1, S100A12, KRT15, VSNL1, CDK5R1, FAM222A, GJB6, SPRR1A, PAK6, CLCA4, PRICKLE1, SERPINB11, LIPH, MYCBP2, PFKFB3, IER2, DSG1, TRIM2, ATP5ME, GFRA1, TINAGL1, S100A9, CGNL1, PAPPA, HSD11B2, HMOX2, WNT4, SWI5, RELL1, SUN2, KRT31, HDAC7, PGLYRP4, LYPD6B, KRT24, KAZALD1, TXNDC17, TMSB4X, PLLP, ETFB, LCP1, F3, ST6GALNAC1, RBP1, TFCP2L1, NEB, OPN3, CA6, MAFB, PPP1R15A, BCAT1, SLC6A14, AKR1C3, CLDN17, CTSK, PPP1R15B, LGALS1, SLC25A25, PCGF5, NDUFS5, ROBO1, PCMTD2, SLC35C1, SERPINB13, PIM1, PITX1, ARRDC3, TMPRSS11B, BIRC3, PPM1H, GRAMD4, H2BC4, VTI1B, PSMB1, SLC39A6, PRDX5, IGFBP2, LYST, NUDCD1, SGMS1, CHCHD7, TSPAN6, CUX2, TM4SF1, PPDPF, GADD45A, ARHGAP10, SDCBP2, SLC8A1, EPPK1, SESN1, INPPL1, AKR1C2, NDUFA1, CDKN2D, SRPX2, SLC44A1, ARL5A, GPX3, CRISP3, COBL, FNIP2, SOWAHC, ATP5MC3, YWHAQ, CRNN, RAET1E, FBXO32, MANSC1, CXCL14, CTSD, CLDN1, RFX5, BCL11A, ADGRV1, S100A14, RPRML, PTAFR, LIMK2, SLPI, SMIM22, SCNN1G, FUT3, KLK13, PI3, PTGER3, DUSP16, GBP6, GSE1, RSKR, SCD5, MXRA5, COXFA4L3, SLC13A4, CNNM4, CBR3, SNCG, SIGLEC15, CALML3, PPP2R3A, TGFBR3, S100P, PORCN, SERPINB5, UBC, CRABP2, TMPRSS11A, CEACAM5, KLK12, PLAGL1, SETD6, EGLN3, ASF1A, FYB1, MAL, GCNT3, RGS2, NUAK1, SMAGP, WNK1, SYNE1, MOCOS, SPATS2L, PTGR1, DAPK2, SPAG17, DEFB1, NHERF1, GATA3, PRSS23, KRT13, CSTA, CORO2A, TMPRSS11D, TCN1, FAM162A, COX5A, EMP1, FAM43A, HSD17B12, ETV7, FAM3D, SUSD4, SNRPN, SH2D4A, KLK6, PADI1, PGCKA1, PIR, LYPD3, SLC15A1, PAG1, IRX2, KRT2, ZNF503, DDIT4, RASSF10, FLG, NR4A2, SRRM3, MSMB, KRT4, DTX4, EGR2, S100A7, RAET1G, SEMA5A

Column: pone.0301447.s006.xlsx-Suppl_Table_3-Supplemental_Table_3
Genes (269): FCER1G, COX7C, USP4, COPS9, PSMB3, TMCO4, STXBP1, CRNN, RPS21, RAB38, CLDN1, RPL37A, PLAU, SPRR2D, HK2, WFDC12, NDUFAF4, HMGCS2, UQCRH, VANGL2, SULT2B1, SNAP29, UQCRQ, KLK13, FYB1, SLPI, KLK8, AMDHD2, SPRR2B, EPPK1, VWF, PORCN, UQCC2, HMCES, CNTNAP2, MICOS13, SLC44A1, LYPD6B, CAPNS2, POLR2I, HBEGF, PPM1H, CRIM1, PMFBP1, LGALS7, SDHD, BEX2, OLAH, ACSBG1, ACOT7, BCAT1, FUNDC2, IL34, BOK, CCDC88B, IFI27L2, C5orf46, ATXN7, CDC20, PLLP, RASAL1, NDUFS5, ZBTB16, SPRR2A, RP2, CALML5, TYRP1, PDAP1, EDN1, USP5, RFX5, RARA, KLF10, ANKRD13C, KRT77, CDA, CST6, S100A9, TRPM1, RPTN, F3, PLPP1, FNIP2, POLR1E, C1R, CASP14, IGFL1, UBL5, PPTC7, IL18, SAMD1, PRPF19, GBP6, TM7SF2, SCD, EIF1AX, NFATC2, H2AC4, TICAM1, TMPRSS11B, FBXO32, IRX2, UQCR10, MLANA, RPL23A, FOS, RAB1A, DCTN3, SLURP1, CNFN, NEFL, ATP5ME, FADD, BSDC1, PSMB6, SLC16A10, CCN1, KRT79, ARG2, MISFA, SH3BGRL3, HRAS, CTSB, PLXNA2, SSU72, ANXA8, AIFM2, PMPCA, CHD4, BEX1, SYTL1, INPP1, TAGLN, ARL6IP6, PAPPA, S100A14, ATP13A2, PNPLA5, DSG1, RHOB, DIPK2A, WASF3, MRPL39, POSTN, TPD52L1, S100A12, HES1, RCC2, CAMSAP2, LONRF3, SWI5, COX5A, GATA3, CCL20, KRT2, CPA4, SELENOF, CDH1, TMEM222, NDUFA3, RAET1L, COX7B, PCGF5, ZNF675, RPS27, NABP1, GCOM1, ATP5IF1, SERPINA12, NDUFB1, S100A11, RPS28, PGLS, DEFB1, SGTA, TRAF7, CTSH, PPP2R2C, MVD, RPS26, PKN3, APOB, DEGS1, TMEM203, ATP5MJ, S100P, RPSA, RHCG, CHRNA9, BIRC3, SMIM30, ASPHD2, NDUFA1, SLC1A6, PMEL, SPRR1A, OSER1, CREB3L2, LCE1D, ATOX1, PTPRC, KLK11, PYDC1, DAPK2, F2RL1, KRT6C, APOE, PPP1CA, LSM7, SDF2, NDUFB7, PLD3, MCUR1, INF2, SPRR1B, CLCA4, SERPINB9, TGFBR3, C2CD4B, RNF208, IGFL3, DNASE1L2, ZFP36, ADPRS, WFDC5, NUAK1, EGR1, COL1A1, ADAM9, CTNNB1, AKT1S1, GPR157, MYCL, TGM5, RBP1, TMEM87A, FBXL17, AZGP1, AKT1, MAFB, COMT, SLC15A1, RPS13, DRG1, PSMB1, NSUN2, ACTB, PLA2G4D, DIO2, S100A8, TRIM33, PSG4, KLK6, REX1BD, ISCU, CBR3, RAP2C, FAM25A, RPLP2, PI3, CNN3, IQCE, CXCL14, S100A4, CLEC2A, GBA1, PRSS27, TMEM86A, MME
